Paper: PMC10241784
Source: Rummagene, which extracts columns of genes from supplementary tables. Genes are given as human symbols even where the study used another organism, and not in the table's order.

Column: 41598_2023_36413_MOESM1_ESM.pdf-0-Unnamed_0
Caption: p < 0.05 were screened by univariate COX regression analysis (Supplementary file 1: Table **S1**)  Supplementary Table S1
Genes (25): BNIP3, BNIP3L, CA9, CAV1, CYBB, EGLN3, ENO1, ETS1, HK2, HMOX1, LDHA, LOXL2, MMP14, PGF, PGK1, PKM, PTGS2, RBX1, RHOA, SLC2A1, TGFB1, THBS1, UBC, UCP2, VCAM1

Column: 41598_2023_36413_MOESM1_ESM.pdf-1-Unnamed_0
Caption: p < 0.05 were screened by univariate COX regression analysis (Supplementary file 1: Table **S1**)  Supplementary Table S1
Genes (8): CCNB1, CXCR4, ICAM1, MMP2, NOX4, PLAU, TWIST1, VEGFC
